Gene lists read by software from the paper's tables and supplementary files (Rummagene). Names were converted to human gene symbols, whatever the organism studied; row order is not kept.

Genes (25): ABCC4, ADD2, AMPH, AQP3, ATP5PO, BPGM, CCNB2, CDH7, CDKN1A, CEBPA, COL13A1, COPS5, EOMES, GCLC, GFI1, GRP, LAMC1, MAML2, NTF3, PIKFYVE, PLD5, PMAIP1, QPRT, SLC1A3, WARS2
Column: iovs-62-6-18_s013.xlsx-IPA_cluster_4_subcluster_18-Unnamed_4
Caption: motif data were overlaid onto the prediction to look for consensus in the predictions (**Supplementary Table S5**)  Supplement 13

Genes (542): AATF, ACER3, ACTL6A, ACVR2B, AGO1, AHR, AKT2, ALDH3A1, ALDH3A2, AMBN, AMER1, ANG, ANLN, ANXA5, AP2A1, AP2A2, APP, AR, ARG1, ARHGAP1, ARID1A, ARIH2, ARMC10, ASAH1, ATE1, ATF4, ATM, ATXN7, AURKA, BAG3, BAG6, BANP, BCAR1, BCAS2, BCL2, BCL2L12, BLM, BOP1, BRCA2, BRD2, BRD4, BRF1, BTK, BUB3, C1QL4, C9orf72, CABLES1, CALCR, CALR, CAMK2G, CAMK2N2, CAMKK2, CARM1, CAT, CAV3, CAVIN1, CBFA2T2, CBX1, CBX2, CBX5, CBX8, CCAR1, CCDC80, CCNA2, CCNB1, CCND1, CCNI, CCT5, CDCA2, CDH13, CDH2, CDH5, CDK5, CDKN1A, CDT1, CEBPA, CEBPB, CEBPD, CELA2A, CELF1, CERS2, CGGBP1, CHEK2, CHRNA3, CINP, CLCA2, CLTC, CMKLR1, COL1A1, COL1A2, COP1, COPS8, CREBBP, CRTAM, CRTAP, CRY1, CSF1, CSF3R, CST5, CTH, CTNNBIP1, CUL4A, CUL9, CX3CL1, CXXC1, CXXC4, CYBA, CYP3A4, DAB2IP, DAXX, DDB1, DDB2, DDR1, DDX17, DDX24, DDX3X, DESI2, DHX8, DIABLO, DLX1, DLX2, DMTF1, DNAJB4, DNASE1L3, DNMT1, DOHH, DPY30, DSCAM, DUOX2, DUSP6, DYNLL1, E2F2, E2F4, EBF4, ECT2, EEF2K, EHMT2, EID2, EIF2AK2, EIF5A, ELAC2, ELL, ELOA, EOMES, ERBIN, ERCC1, ESR1, ETHE1, EXOC3L1, EXOSC3, EZH2, FANCA, FANCD2, FBXL12, FBXO32, FEV, FGF13, FGF7, FH, FKBP1A, FKBPL, FKRP, FLOT1, FOXA1, FOXD3, FOXG1, FOXO1, FOXO3, FOXO4, FRMD6, FSTL3, FXYD1, GABPA, GADD45B, GADD45G, GADD45GIP1, GAL, GALR2, GAS2L3, GATA3, GFI1, GMNN, GNL2, GNL3, GNL3L, GON4L, GREM1, GRIN1, GRM3, GRPR, GSK3B, GTF2I, H1-2, HAS3, HAVCR2, HBP1, HDAC1, HDAC3, HDAC8, HES1, HES6, HIPK1, HIPK2, HNRNPD, HPGD, HSPB1, HTT, HUWE1, ID2, ID4, IDH2, IFNA2, IGF1R, IGFBP7, IL15, IL17B, IL2, IL7, ING3, ING4, ING5, IRF5, ITGB1BP1, ITGB8, JADE1, JAK1, JMJD1C, KAT5, KAT7, KDM1A, KDM2B, KDM4A, KDM4D, KHDRBS2, KLF1, KLF10, KLF16, KLF17, KLF4, KLF5, KLF6, KLF7, KLF9, KLK4, KMT2A, KPNB1, KRAS, LCOR, LDLR, LETMD1, LGALS1, LGALS12, LGALS3, LGALS8, LGI1, LMNA, LPIN1, LRAT, LUM, MAD1L1, MAFF, MAFG, MAFK, MAGEA4, MAGED1, MAP2K3, MAP2K6, MAPT, MAZ, MCRS1, MECOM, MED1, MED15, MELK, MEN1, MESP1, MESP2, MET, METTL8, MKI67, MOV10L1, MSI1, MSI2, MTBP, MTPN, MUCL1, MYBL2, MYC, MYF5, MYF6, MYSM1, N4BP2L2, NAA30, NAE1, NASP, NBN, NCOA1, NCOA3, NCOR1, NCOR2, NDN, NEDD4, NEK2, NEK4, NELFA, NELFB, NELFCD, NELFE, NFE2L2, NFE2L3, NFIL3, NFYA, NKX2-3, NOC2L, NOTCH1, NPFF, NQO1, NR1I3, NRIP1, NSA2, NUAK1, NUMBL, NUP62, NUP98, OGT, OLA1, ONECUT1, PADI4, PAWR, PAXIP1, PBRM1, PCBP2, PCBP4, PCLAF, PCM1, PDE3A, PDZD2, PEBP4, PEX2, PF4, PGAM1, PGR, PIAS2, PIERCE1, PIK3AP1, PKD2, PLAC8, PLAGL1, PLD1, PLK3, PLSCR1, PMEPA1, PNN, POLDIP3, POU4F1, POU5F1, PPARA, PPARG, PPARGC1A, PPM1A, PPM1D, PPP1R13B, PPP3CB, PPP5C, PRAME, PRDM1, PRDM8, PRKAA2, PRKAR2A, PRKCH, PRKG1, PRPF19, PRTN3, PSEN1, PTEN, PTPMT1, PTPN11, PURA, PYHIN1, QRFP, RACGAP1, RAD9A, RALA, RALB, RAP1A, RAPGEF1, RARA, RASSF1, RASSF3, RASSF6, RASSF7, RB1CC1, RBL2, RECK, RET, REV1, RFFL, RHOB, RHOBTB2, RHOC, RHOH, RLIM, RLN1, RNASEH2B, RNF126, RNF144B, RNF17, RNF2, RNF34, ROR2, RPL11, RPL22, RRM2B, RRP1B, RSU1, RUNX1, RUNX2, RUNX3, RXFP2, S100A11, SALL2, SAT1, SCML2, SDC2, SELENOS, SERPINB5, SGK1, SH3RF1, SHOX, SIAH1, SIRT7, SLC10A1, SLC13A5, SLC27A1, SLC27A4, SLC29A1, SLC51A, SLCO1B3, SLCO1C1, SLU7, SMARCA1, SMARCD1, SNW1, SOX1, SOX3, SP1, SP2, SPAG9, SPDEF, SPHK2, SPI1, SPRY2, SPTAN1, SPTBN2, SRCAP, SREBF1, STAT3, STAT5A, STIM1, STX3, SUPT5H, SYF2, SYNM, TACC3, TADA3, TAS1R3, TASP1, TBX1, TBX2, TCF21, TCF3, TCF4, TCP1, TEAD4, TERF1, TERF2, TFAP2A, TFAP2C, TFPI, TGFB1, THOC5, TNF, TNFRSF8, TNFSF11, TNR, TNRC6A, TOP1, TOP3A, TOPBP1, TOPORS, TP53, TP53INP1, TP73, TPPP2, TRERF1, TRIB1, TRIB3, TRIM25, TRIM29, TRRAP, TSC22D3, TSG101, TSPYL2, TTC5, TWIST1, TXK, TYMS, U2AF2, UBE2E1, UBE3A, UBR5, UFL1, UGCG, UIMC1, USP11, USP28, USP37, USP42, VHL, WBP2, WDR13, WDR82, WNT10B, WNT16, WNT3, WNT3A, WRN, YBX1, YEATS4, YWHAQ, YY1, ZBTB17, ZBTB33, ZBTB49, ZBTB5, ZBTB7C, ZBTB8A, ZFYVE16, ZNF143, ZNF148, ZNF346, ZNF451
Column: iovs-62-6-18_s013.xlsx-IPA_cluster_4_subcluster_18-Unnamed_7
Caption: motif data were overlaid onto the prediction to look for consensus in the predictions (**Supplementary Table S5**)  Supplement 13

Genes (15): ACP6, BAIAP2, CCNB1, CDK8, CDKN2A, DAGLB, F2R, HLA-C, ID2, KCNQ3, MRC2, RBP3, RPS26, STRADA, TYMS
Column: iovs-62-6-18_s013.xlsx-IPA_cluster_4_subcluster_20-Unnamed_4
Caption: motif data were overlaid onto the prediction to look for consensus in the predictions (**Supplementary Table S5**)  Supplement 13

Genes (232): ACVR2A, ADAM10, AGR2, AHR, AIF1, AIMP2, AKAP5, AMHR2, APBB1, APBB2, APBB3, ARHGAP1, ARHGAP18, ARHGAP31, ARSA, ASCL2, ATF7IP, ATIC, BCKDHA, BLNK, BMI1, BMP10, BMP6, BRPF1, BTG3, BUB1B, BUB3, CARM1, CAVIN1, CBX1, CBX2, CBX4, CBX8, CCND2, CDC20, CDC23, CDC27, CDC37, CDCA2, CDCA7L, CDH16, CDK19, CDK3, CDK6, CDKN1A, CDKN2A, CDKN2C, CELA2A, CELF1, CKS1B, CKS2, CNOT6L, CPEB1, CREB3L4, CSE1L, CUZD1, CYP24A1, DDB1, DDR1, DGCR8, DHX9, DIAPH1, DLC1, DLK1, DLX3, DMTF1, DNM1L, DPY30, E2F2, E2F7, E2F8, EAPP, EGR2, ELK4, EOMES, ERBB2, ERFE, ETHE1, ETS1, FAM168A, FZR1, GADD45G, GAS2L3, GH1, GNA12, GNG2, GON4L, GSTA4, HAS1, HBP1, HDAC1, HDAC3, HDAC4, HELLS, HLX, HMGN5, HOXC13, HOXD8, HRAS, HYAL1, ID1, ID4, IFI16, IFNL1, IGF1R, IGFBP7, IL19, ING1, ITSN2, KLK4, KSR1, LIMA1, LIN9, LRAT, LTBP4, MAGED1, MAPKAPK3, MAX, MBD4, MDGA2, MDM2, MED1, MEOX1, MSN, MTA1, MTA2, MTF2, MUC16, MXD3, MXD4, MXI1, MYBL2, MYC, MYCN, NDN, NDUFA13, NFIC, NFYB, NFYC, NOC2L, NOX5, PACS2, PAK1, PALS1, PAX4, PBRM1, PDC, PENK, PEX19, PEX5L, PHC2, PIK3C3, PIM1, PINK1, PIWIL2, PIWIL4, PLP2, PLSCR1, PPM1D, PPP1R13B, PRNP, PSMC3, PTGES3, RASSF6, RB1, RBBP5, RBCK1, RBL1, RBL2, RBM38, RBX1, RECK, REM2, RGS4, RHOA, RREB1, RUNX1T1, RXRA, S100A11, SAFB, SERPIND1, SHH, SHOX, SLC13A5, SMAD4, SMARCA4, SMOC2, SMURF2, SNCA, SNIP1, SNTA1, SOD2, SSRP1, STK35, SULT2B1, TACC3, TAL1, TASP1, TBX2, TBX3, TCF12, TCF3, TERF1, TERF2, TEX11, TFCP2, TFRC, TGFB3, TLE1, TOX, TP53BP2, TP63, TP73, TPPP2, TRAF2, TRIP12, TRPC4AP, TWSG1, URI1, USP11, VENTX, WNT5A, WWTR1, YAP1, YEATS4, YY1, ZEB2, ZNF148, ZNF239, ZNF613, ZYG11A, ZYG11B
Column: iovs-62-6-18_s013.xlsx-IPA_cluster_4_subcluster_20-Upstream_regulators
Caption: motif data were overlaid onto the prediction to look for consensus in the predictions (**Supplementary Table S5**)  Supplement 13

Genes (46): APOE, ARR3, ATOH7, CABP5, CHRNB4, CLU, DLL3, FABP7, GAD1, GAP43, GNAT2, GNB3, GRIK1, GRM6, HES1, HES5, HES6, HSPB1, LHX1, MEIS2, NEFL, NR2E3, NRL, ONECUT1, ONECUT2, OPN1LW, OPN1MW, OTX2, PDE6G, PDE6H, PRDM13, PTF1A, RBPMS, RHO, RLBP1, RXRG, SFRP2, SIX3, SIX6, SLC17A6, SNCG, SOX2, TFAP2A, THRB, VIM, VSX1
Column: iovs-62-6-18_s009.xlsx-marker_gene_list-Table_S1_List_of_retinal_cell_type_specific_marker_genes
Caption: Clusters were annotated using a panel of known retinal cell type specific marker genes (**Supplementary Table S1**)  Supplement 9

Genes (66): ABCC4, ADD2, AMPH, ANAPC5, ANTXR2, AQP3, ATP5PO, BMPER, BPGM, CADM2, CCDC171, CCNB2, CDC23, CDH7, CDKN1A, CEBPA, COL13A1, COPS5, DDRGK1, DENND1B, DLK2, ELOVL7, EMC4, EOMES, EPB41L3, FAM167A, FHIP2B, FOXC1, GALNT16, GCLC, GFI1, GRP, HINT1, HR, KCNA1, LAMC1, LRRCC1, MAML2, MXD3, NBEA, NTF3, PIKFYVE, PLD5, PMAIP1, PRDM6, QPRT, REC8, RNF2, ROBO4, SCAMP1, SLC1A3, SLC35E3, SMIM13, SOWAHB, SPOPL, ST6GALNAC2, STX3, THOC5, TLL2, VASH2, VWCE, WARS2, XKR5, ZNF736, ZNF852, ZNHIT6
Column: iovs-62-6-18_s012.xlsx-cluster_4_subcluster_18-Unnamed_2
Caption: significant differences in open regions between these Rb enriched-and the rest of cone subclusters (**Supplementary Table S4**)  Supplement 12

Genes (553): ALX3, ARGFX, ARNT2, ASCL1, ATF2, ATF3, ATF4, ATF6, ATF7, ATOH7, BACH1, BACH2, BARHL1, BARHL2, BARX1, BARX2, BATF, BATF3, BCL6, BCL6B, BHLHE22, BHLHE23, BHLHE40, BHLHE41, BSX, CDX1, CDX2, CDX4, CEBPA, CEBPB, CEBPD, CEBPE, CEBPG, CENPB, CLOCK, CREB1, CREB3, CREB3L1, CREB3L4, CREM, CTCF, CTCFL, CUX1, CUX2, DBP, DLX5, DLX6, DMRT3, DMRTA2, DMRTC2, DPRX, DRGX, DUX4, DUXA, E2F1, E2F2, E2F3, E2F4, E2F6, E2F7, E2F8, EBF1, EBF3, EGR1, EGR2, EGR3, EGR4, EHF, ELF1, ELF2, ELF3, ELF4, ELF5, ELK1, ELK3, ELK4, EMX1, EMX2, EN1, EN2, EOMES, ERF, ERG, ESR1, ESR2, ESRRA, ESRRB, ESX1, ETS1, ETS2, ETV1, ETV2, ETV3, ETV4, ETV5, ETV6, EVX1, EVX2, FERD3L, FEV, FIGLA, FLI1, FOS, FOSL1, FOSL2, FOXA1, FOXA2, FOXA3, FOXB1, FOXC1, FOXC2, FOXD1, FOXD2, FOXE1, FOXF2, FOXG1, FOXH1, FOXI1, FOXK1, FOXK2, FOXL1, FOXN3, FOXO3, FOXO4, FOXO6, FOXP1, FOXP2, FOXP3, GABPA, GATA1, GATA2, GATA3, GATA4, GATA5, GATA6, GBX1, GBX2, GCM1, GCM2, GFI1, GLI2, GLI3, GLIS1, GLIS2, GLIS3, GMEB2, GRHL1, GRHL2, GSC, GSC2, GSX1, GSX2, HAND2, HES1, HES2, HES5, HES6, HES7, HESX1, HEY1, HEY2, HIC2, HIF1A, HINFP, HLF, HMBOX1, HNF1A, HNF1B, HNF4A, HNF4G, HOXA1, HOXA10, HOXA13, HOXA2, HOXA4, HOXA5, HOXA6, HOXA7, HOXA9, HOXB13, HOXB2, HOXB3, HOXB4, HOXB5, HOXB6, HOXB7, HOXB8, HOXB9, HOXC10, HOXC11, HOXC12, HOXC13, HOXC4, HOXC8, HOXC9, HOXD10, HOXD11, HOXD12, HOXD13, HOXD3, HOXD4, HOXD8, HOXD9, HSF1, HSF2, HSF4, IKZF1, INSM1, IRF1, IRF2, IRF3, IRF4, IRF5, IRF6, IRF7, IRF8, IRF9, ISL2, ISX, JDP2, JUN, JUNB, JUND, KLF10, KLF11, KLF13, KLF14, KLF15, KLF16, KLF17, KLF2, KLF3, KLF4, KLF5, KLF6, KLF9, LBX1, LBX2, LEF1, LHX1, LHX2, LHX5, LHX6, LHX9, LMX1A, LMX1B, MAF, MAFA, MAFF, MAFG, MAFK, MAX, MAZ, MEF2A, MEF2B, MEF2C, MEF2D, MEIS1, MEIS2, MEIS3, MEOX1, MEOX2, MGA, MITF, MIXL1, MLX, MLXIPL, MNT, MNX1, MSANTD3, MSC, MSGN1, MSX1, MSX2, MTF1, MXI1, MYB, MYBL1, MYBL2, MYC, MYCN, MYF5, MYF6, MYOD1, MYOG, MZF1, NEUROD1, NEUROD2, NEUROG1, NEUROG2, NFATC2, NFATC3, NFATC4, NFE2, NFE2L1, NFIA, NFIB, NFIC, NFIL3, NFIX, NFKB1, NFKB2, NFYA, NFYB, NFYC, NHLH1, NHLH2, NKX2-2, NKX2-3, NKX2-5, NKX2-8, NKX6-1, NKX6-2, NKX6-3, NOTO, NR1D1, NR1D2, NR1H4, NR1I2, NR1I3, NR2C1, NR2C2, NR2F1, NR2F2, NR3C1, NR3C2, NR4A1, NR4A2, NR5A1, NR6A1, NRF1, NRL, OLIG1, OLIG2, OLIG3, ONECUT1, ONECUT2, ONECUT3, OSR1, OSR2, OTX1, OTX2, OVOL1, OVOL2, PAX1, PAX3, PAX4, PAX5, PAX6, PAX7, PAX9, PBX1, PBX2, PBX3, PDX1, PHOX2A, PHOX2B, PITX1, PITX2, PITX3, PKNOX1, PKNOX2, PLAG1, PLAGL2, POU1F1, POU2F1, POU2F2, POU2F3, POU3F1, POU3F2, POU3F3, POU3F4, POU4F1, POU4F2, POU4F3, POU5F1, POU5F1B, POU6F1, POU6F2, PPARD, PPARG, PRDM1, PRDM4, PROP1, PROX1, PRRX1, PRRX2, RARA, RAX, RAX2, RBPJ, REL, RELA, RELB, REST, RFX1, RFX2, RFX3, RFX4, RFX5, RFX7, RHOXF1, RORA, RORB, RORC, RREB1, RUNX2, RUNX3, RXRB, RXRG, SCRT1, SCRT2, SHOX, SIX1, SIX2, SMAD3, SMAD5, SNAI1, SNAI2, SNAI3, SOHLH2, SOX10, SOX12, SOX13, SOX14, SOX15, SOX18, SOX2, SOX21, SOX4, SOX8, SOX9, SP1, SP2, SP3, SP4, SP8, SP9, SPDEF, SPI1, SPIB, SPIC, SREBF1, SREBF2, SRF, SRY, STAT1, STAT3, TBR1, TBX1, TBX15, TBX18, TBX19, TBX2, TBX20, TBX21, TBX3, TBX4, TBX5, TBX6, TBXT, TCF3, TCF4, TCF7, TCF7L1, TCF7L2, TCFL5, TEAD1, TEAD2, TEAD3, TEAD4, TEF, TFAP2A, TFAP2B, TFAP2C, TFAP2E, TFAP4, TFCP2, TFDP1, TFE3, TFEB, TFEC, TGIF1, TGIF2, TGIF2LX, TGIF2LY, THAP1, THAP11, THRB, TLX2, TP53, TP63, TP73, TWIST1, UNCX, USF1, USF2, VAX1, VAX2, VDR, VENTX, VEZF1, VSX1, VSX2, XBP1, YY1, YY2, ZBED1, ZBTB12, ZBTB14, ZBTB18, ZBTB26, ZBTB32, ZBTB33, ZBTB6, ZBTB7A, ZBTB7B, ZBTB7C, ZEB1, ZFP42, ZFP57, ZIC1, ZIC3, ZIC4, ZIC5, ZKSCAN1, ZKSCAN5, ZNF135, ZNF136, ZNF140, ZNF143, ZNF148, ZNF16, ZNF24, ZNF263, ZNF274, ZNF282, ZNF317, ZNF341, ZNF354C, ZNF382, ZNF384, ZNF410, ZNF449, ZNF460, ZNF528, ZNF652, ZNF682, ZNF684, ZNF740, ZNF75D, ZSCAN29, ZSCAN4
Column: iovs-62-6-18_s012.xlsx-cluster_4_subcluster_18-Unnamed_25; iovs-62-6-18_s012.xlsx-cluster_4_subcluster_20-Unnamed_25
Caption: significant differences in open regions between these Rb enriched-and the rest of cone subclusters (**Supplementary Table S4**)  Supplement 12

Genes (61): ACP6, ANKAR, ANKRD36, ARRDC2, BAIAP2, CAB39, CACNA2D4, CACNG4, CCNB1, CDADC1, CDK8, CDKN2A, CENPP, CEP162, CEP97, CHD1L, CHN2, CPAP, DAGLB, DOCK7, DTNA, F2R, FAM43B, FAM81A, FREM3, GALNT9, HCN1, HLA-C, HPCA, HUNK, ID2, KCNQ3, KCTD13, LBX1, MOCS1, MRC2, NOP56, NUP58, OSBPL7, PMP22, POGLUT3, PXDC1, RBP3, RPGR, RPS26, RTTN, SERGEF, SH3PXD2A, SHISA2, STRADA, TP53I3, TUBGCP4, TYMS, UBR1, WBP4, WSB2, ZNF454, ZNF641, ZNF691, ZNF699, ZNF808
Column: iovs-62-6-18_s012.xlsx-cluster_4_subcluster_20-Unnamed_2
Caption: significant differences in open regions between these Rb enriched-and the rest of cone subclusters (**Supplementary Table S4**)  Supplement 12

Paper: PMC8132003
